Paper: PMC8601203
Gene lists read by software from the paper's tables and supplementary files (Rummagene). Names were converted to human gene symbols, whatever the organism studied; row order is not kept.

Column: v1.xml-Table_2-Gene
Genes (7): ATP10A, KCNQ1, NLRP2, NTM, SGK2, SLC67A1, SNRPN
